Source: Rummagene, which extracts columns of genes from supplementary tables. Genes are given as human symbols even where the study used another organism, and not in the table's order.

Genes (7): DEF6, SCUBE3, RPL10A, PPARD, TAF11, TCP11, ZNF76
Column: 41598_2021_84236_MOESM1_ESM.docx-1-Supplementary_table2_eQTLs_of_rs1888822_by_GTEx
Caption: We focused on the **1**  Supplementary Information 1

Paper: PMC7933287
